Paper: PMC8898125
Source: Rummagene, which extracts columns of genes from supplementary tables. Genes are given as human symbols even where the study used another organism, and not in the table's order.

Column: DM2022-5296830.nxml--Target
Caption: the target proteins, and every affinity was less than −5.0 kJ·mol−1 as depicted in **Table 2**  Molecular docking results of 5 main active ingredients and 10 core targetsHSP90AA1KaempferolFormononetinIsorhamnetinHederageninNCOA2PPARGPRKACANOS2PDE3APTGS1PTGS2ADRB2ESR1
Genes (10): PDE3A, PTGS2, NOS2, HSP90AA1, PTGS1, PRKACA, NCOA2, ESR1, PPARG, ADRB2
